Source: Rummagene, which extracts columns of genes from supplementary tables. Genes are given as human symbols even where the study used another organism, and not in the table's order.

Genes (4): EXOSC10, EXOSC2, EXOSC8, EXOSC9
Column: clinpract-12-00051.nxml--Participant_Code_Number
Caption: their length of employment in the clinical sector was between 2 and 22 years (**Table 1**)  Demographic characteristics of study participantsp1p2p3p4p5p6p7p8p9p10

Paper: PMC9326653
